Paper: PMC12002276
Gene lists read by software from the paper's tables and supplementary files (Rummagene). Names were converted to human gene symbols, whatever the organism studied; row order is not kept.

Column: pnas.2412310122.sd01.xlsx-Table_S2A-Unnamed_2
Genes (111): AGFG1 ALS2 APAF1 APPL2 ARHGDIA ARL1 ATP2A2 BRAP BRCA1 BRIP1 CAMKK2 CANT1 CARD14 CCDC47 CDC42EP4 CDK2 CDK4 CDK5R1 CIT CSNK1D CYTH1 DDX54 DEK DGKE DIABLO DTX3 DYRK2 EGFR EPS8 ERBB2 FGD6 FICD FRS2 FZD2 GABRA4 GIT1 GIT2 GNA13 GOLT1B GPS1 GRB2 GRB7 GRIN2C HGS IPO8 IRAK1 ITGA2 JMJD6 KMT2D KRAS KSR2 LASP1 LEMD3 MAML1 MAP3K3 MAPKAPK5 MAVS MDM2 MED13 NDUFS4 NF1 NHERF1 NKIRAS2 NLE1 PAWR PCNA PIP4K2B PLEKHM1 PPP1R12A PRKAB1 PRKAG1 PRKAR1A PRKCA PTHLH PTPN11 RAB21 RAB35 RAB5B RACGAP1 RAN RAP1B RASSF3 RGS9 RHOF RHOH RHOT1 RIC8B RPS6KB1 RPTOR SENP1 SMURF2 SOCS7 SQSTM1 STK38L TAOK1 TBC1D15 TBC1D16 TBC1D20 TBC1D7 TBC1D9B TBK1 TEX2 TLK2 TLR10 TOB1 TOM1L1 TRIAP1 TXNRD1 UBE2N ULK1 WSB2

Column: pnas.2412310122.sd01.xlsx-Table_S2B-Unnamed_2
Genes (59): APBB2 APC ARAP2 ARHGEF2 BRIP1 CAMLG CARD14 CD14 CD74 CRHBP CYSLTR2 CYTH1 DAP3 DTHD1 FAM13B G3BP1 GNA13 HBEGF HGS HINT1 HTT IL12RB1 MAML1 MAP3K3 MATK MCC MCTP1 MED13 MED4 MGST3 NDFIP1 NPM1 PIK3R1 PPP1R12B PRKAR1A PRKCA PTPRC PYGO2 RAB25 RABIF RAC3 RAPGEF6 RASA1 RGMB RGS9 RHOH RPS6KA2 RPTOR RUSC1 S1PR4 SMURF2 SPRY4 TEX2 TLK2 TLR10 TLR6 TOM1L1 UBE2B WFS1

Column: pnas.2412310122.sd02.xlsx-2023_DDX54_regulon_v1-SYMBOL
Genes (965): ABCA8 ABCE1 ABCF1 ACOXL ACP1 ACRV1 ACTL6A ADAMTS8 ADGRF5 ADH1B ADNP AGK AIFM2 AIRIM AKAP13 AKR1B10 AKR1C3 ALKBH4 ALYREF AMZ2 ANAPC11 ANK3 ANLN ANP32E AP3M1 AP4M1 APEX1 APOL6 AQP4 ARFGAP1 ARHGAP11A ARHGAP24 ARHGEF39 ARMC1 ARPC5L ASB6 ASCC1 ASF1B ASPM ATAD2 ATAD5 ATP13A4 ATP1A2 ATP5F1B ATP5F1D ATP5MC1 ATP5MC2 ATP5MC3 ATP5MJ ATP5MK ATP5PD ATP6V1G1 AUNIP AURKA AURKAIP1 AURKB BBLN BIRC5 BLM BOLA1 BOLA3 BOP1 BRCA1 BRCA2 BRIP1 BTD BTF3 BUB1 BUB1B BUB3 BYSL C16orf89 C17orf58 C17orf75 C1QTNF7 C1orf116 C1orf56 C5orf34 C7 C8orf34 C8orf76 CABLES2 CACYBP CAD CAND1 CARM1 CASKIN1 CASP2 CAT CAVIN2 CBFA2T2 CBX1 CBX7 CCDC12 CCDC137 CCDC150 CCDC167 CCDC43 CCDC59 CCDC86 CCHCR1 CCNA2 CCNB1 CCNB2 CCNE1 CCNE2 CCNF CCT2 CCT4 CCT5 CD302 CDC20 CDC25A CDC25C CDC45 CDC6 CDC7 CDCA2 CDCA3 CDCA4 CDCA5 CDCA8 CDK1 CDK2 CDK4 CDK5R1 CDKL2 CDKN3 CDT1 CELF2 CENPA CENPE CENPF CENPH CENPI CENPK CENPL CENPM CENPN CENPO CENPQ CENPU CENPW CENPX CEP112 CEP131 CEP250 CEP55 CFAP221 CGNL1 CHAC2 CHAF1A CHAF1B CHCHD1 CHEK1 CHEK2 CHTF18 CHUK CIP2A CISD1 CKAP2 CKAP2L CKAP5 CKS1B CKS2 CLIC5 CLSPN COA3 COA4 COA6 COBLL1 COIL COL4A4 COPE COPS3 COPS5 COQ4 COQ5 COX4I1 COX6A1 COX7A2L COX7C CPAMD8 CPSF3 CPSF4 CPSF7 CREB3L4 CREBRF CRY2 CSE1L CSNK1G2 CTDSPL CTPS1 CTSH CTSO CTSV CTXND1 CX3CR1 CYB561D2 CYBRD1 CYP4B1 DAZAP1 DBF4 DBF4B DCAF13 DCLRE1A DDB1 DDIAS DDX11 DDX18 DDX21 DDX27 DDX39A DDX50 DDX60 DEK DENR DEPDC1 DEPDC1B DHX37 DIAPH3 DKC1 DLC1 DLGAP5 DNA2 DNAJC9 DNMT1 DNMT3A DNMT3B DNPH1 DOLPP1 DONSON DPM2 DPM3 DPY30 DPYSL2 DSCC1 DSN1 DTL DTYMK DVL3 E2F1 E2F2 E2F3 E2F5 E2F6 E2F7 E2F8 ECD ECHS1 ECRG4 ECT2 EDF1 EEF1D EFCAB14 EFTUD2 EHMT2 EIF1AD EIF3B EIF4A3 EIF4EBP1 ELAVL1 ELOB ELOC EME1 ENOPH1 ENTREP1 EPB41L4A ERAL1 ERCC6L ERH ESCO2 ESPL1 ESRP1 EXO1 EXOSC1 EXOSC4 EZH2 FAAP100 FAAP24 FAM111B FAM114A2 FANCA FANCB FANCD2 FANCI FASTK FAT4 FAU FBXL17 FBXL19 FBXO43 FBXO45 FBXO5 FBXW5 FCER1A FCHO2 FEN1 FGFR2 FIGNL1 FIRRM FLAD1 FNIP2 FOXM1 FPGS FRY FYCO1 GADD45GIP1 GANAB GANC GCLM GEMIN6 GEN1 GFRA1 GFUS GID8 GINS1 GINS2 GINS3 GINS4 GLRX3 GMEB2 GMNN GMPS GNAQ GNL3 GPD1L GPN1 GPN3 GPR19 GPRIN1 GPX2 GSR GSTP1 GTF3C2 GTF3C5 GTSE1 GUK1 H2AX H2AZ1 HASPIN HAUS5 HAUS8 HAX1 HDAC3 HDGFL2 HDHD3 HELLS HGD HIGD2A HINT1 HJURP HLF HMGA1 HMGB2 HMMR HNRNPC HNRNPD HNRNPF HNRNPM HPGDS HROB HSPE1 HTATIP2 IDH1 IFIT2 IFT20 IL6R ILF2 ILF3 INCENP INMT INTS8 IPMK IPO7 IQGAP3 ISG20L2 ITGA8 ITGA9 KANK2 KHSRP KIF11 KIF13A KIF14 KIF15 KIF18A KIF18B KIF20A KIF20B KIF22 KIF23 KIF24 KIF2C KIF4A KIFC1 KNL1 KNTC1 KPNA2 KPNB1 KRI1 KRTCAP3 LAMTOR2 LAPTM4B LIG1 LIN9 LMNB1 LMNB2 LONP1 LRPPRC LRRK2 LSM14B LSM2 LYPLA1 LYSMD1 MAD2L1 MAGI3 MAIP1 MAMDC2 MAN1B1 MAPK10 MARCHF5 MARK2 MASTL MCM10 MCM2 MCM3 MCM4 MCM5 MCM6 MCM7 MCM8 MCMBP ME1 MEA1 MELK MELTF MEN1 METTL23 METTL25B METTL26 METTL2A METTL2B MEX3A MEX3D MGLL MIEN1 MIS18A MKI67 MMS22L MRGBP MRPL10 MRPL11 MRPL13 MRPL15 MRPL21 MRPL24 MRPL27 MRPL41 MRPL42 MRPL43 MRPL45 MRPL58 MRPL9 MRPS15 MRPS16 MRPS2 MRPS21 MRPS23 MRPS33 MRPS35 MRPS7 MRTO4 MS4A2 MSH2 MSH6 MTA2 MTA3 MTBP MTERF1 MTERF3 MTFR1 MTFR2 MTG2 MTPAP MYBL2 MYO19 MYO9A MZT1 MZT2B NAA38 NABP2 NACC1 NASP NAXE NCAPD2 NCAPD3 NCAPG NCAPG2 NCAPH NCOA6 NDC1 NDC80 NDNF NDUFA12 NDUFA2 NDUFA3 NDUFA8 NDUFAF6 NDUFAF8 NDUFB3 NDUFB4 NDUFB9 NDUFS8 NEIL3 NEK2 NELFB NELFCD NELFE NFIX NFYA NIF3L1 NIPAL3 NKX2-1 NLE1 NME1 NOC3L NOL10 NOL11 NONO NOP56 NQO1 NR3C1 NR3C2 NRSN2 NSD2 NSMCE2 NT5C NT5C3B NTAQ1 NTMT1 NUCLEOLIN NUDCD1 NUDT1 NUDT8 NUF2 NUP107 NUP155 NUP205 NUP210 NUP37 NUP62 NUP85 OIP5 OLA1 ORC1 ORC6 OSBPL2 OTC PAICS PAK1IP1 PARD3B PARG PARP14 PARPBP PATL1 PAXIP1 PAXX PBK PCBD1 PCGF6 PCLAF PCNA PDCD10 PDRG1 PDZD11 PDZD2 PEX1 PFDN4 PFN2 PGD PHACTR1 PHB1 PHF19 PHPT1 PIAS4 PIF1 PIGM PIK3R1 PIMREG PIR PJA2 PKMYT1 PLK1 PLK4 PLLP PMPCA PNO1 PNPT1 POC1A POLA2 POLD1 POLDIP2 POLE POLE2 POLK POLQ POLR1G POLR2G POLR2J POP1 POP7 PPA1 PPAT PPIL1 PPM1G PPME1 PPP1CC PPP1R8 PRC1 PRCC PRDX1 PRDX3 PRELID3B PRG4 PRIM1 PRIM2 PRKAG1 PRKDC PRKRIP1 PRMT3 PRPF19 PRR11 PRR36 PRRC2A PRUNE1 PSMA4 PSMB3 PSMB4 PSMB5 PSMB7 PSMC3IP PSMD11 PSMD14 PSMD3 PSRC1 PTBP1 PTGES2 PTGES3 PTPA PTPN13 PTRH2 PTRHD1 PTTG1 PUS7 PWP1 PYGO2 PYM1 R3HDM1 RAB25 RABL6 RACGAP1 RAD51 RAD51AP1 RAD51C RAD54B RAD54L RAN RANBP1 RANGAP1 RASGRF1 RBBP4 RBIS RBL1 RBM22 RBM28 RBMS3 RCC2 RDM1 RECQL4 REPIN1 REPS2 RFC2 RFC4 RFC5 RFWD3 RHEB RHEX RIOK1 RLIG1 RMI2 RNF181 ROBO2 ROMO1 ROS1 RPL10A RPL12 RPL14 RPL18 RPL19 RPL24 RPL27 RPL27A RPL28 RPL29 RPL31 RPL35 RPL36 RPL37A RPL38 RPL7A RPL8 RPLP1 RPLP2 RPP25L RPS14 RPS16 RPS18 RPS19 RPS20 RPS24 RPS7 RPS9 RRM1 RRM2 RRP1B RSPO2 RUMY1 RUMY2 RUMY3 RUMY4 RXYLT1 SACK1D SAMD1 SAMD9 SAMD9L SAPCD2 SASS6 SCN4B SCN7A SCTR SDF2 SDHAF2 SDHAF3 SEC61B SELENBP1 SELENOI SERF2 SF3A3 SF3B2 SF3B6 SFXN4 SGMS2 SGO1 SGO2 SH3D19 SH3GL1 SHCBP1 SHROOM4 SINHCAF SKA1 SKA3 SKP1 SKP2 SLBP SLC15A2 SLC25A39 SLC34A2 SLC35B1 SLC5A6 SMARCA2 SMC2 SMG5 SMG7 SMIM22 SMNDC1 SMPD4 SNAPIN SNF8 SNRNP25 SNRNP40 SNRPA SNRPC SNRPD2 SNRPE SNRPG SNX25 SNX30 SOX12 SOX4 SPAG5 SPC24 SPC25 SPDEF SPDL1 SPINDOC SRPK1 SRRT SS18L1 SSBP1 SSNA1 SSR2 SSRP1 STAU2 STIL STIP1 SUMO1 SUMO2 SUPT16H SURF1 SURF2 SUSD2 SUV39H1 SUV39H2 SWI5 TACC3 TACO1 TAF4 TAF7 TALDO1 TATDN1 TBC1D31 TCF19 TCF3 TCOF1 TEDC2 TEF TEFM TFAM TGFBR2 THOP1 TICRR TIMELESS TIMM10 TIMM13 TIMM17B TIMM8B TK1 TLR5 TMCO1 TMEM106C TMEM132A TMEM132C TMEM134 TMEM141 TMEM14B TMEM203 TMEM223 TMEM250 TMEM258 TMEM9 TMPO TMPRSS2 TMUB1 TNS1 TNXB TOMM40 TOMM70 TONSL TOP2A TOPBP1 TPD52 TPX2 TRAF2 TRAIP TRANK1 TRIAP1 TRIP13 TROAP TRUB1 TRUB2 TSG101 TSKU TTC1 TTF2 TTI1 TTK TUBB TUBG1 TWNK TXN TXNRD1 TYMS TYSND1 U2AF2 UBA2 UBAP2L UBE2C UBE2D1 UBE2N UBE2O UBE2S UBE2T UBE2W UBL3 UGDH UHRF1 UNG UQCC2 UQCRC1 UQCRQ URB2 URM1 USP21 USP39 USP54 UTP18 UTP6 VARS1 VEGFD VEPH1 VIPR1 VIRMA VMA12 VPS13D VPS25 VPS26A VPS72 VRK1 WDHD1 WDR43 WDR5 WDR62 WDR74 WDR75 WDR76 XPO5 XRCC2 YEATS4 YTHDF1 YWHAQ ZBED8L ZBTB12 ZBTB4 ZBTB9 ZC3H15 ZDHHC12 ZDHHC16 ZFAND1 ZFP69B ZGRF1 ZMAT2 ZMYM4 ZMYND19 ZNF212 ZNF239 ZNF282 ZNF3 ZNF367 ZNF398 ZNF48 ZNF485 ZNF512B ZNF524 ZNF623 ZNF7 ZNF768 ZNF775 ZNF783 ZNF786 ZNFX1 ZNHIT3 ZSCAN16 ZSCAN21 ZWILCH ZWINT

Column: pnas.2412310122.sd02.xlsx-2023_DDX54_regulon_v1-ENSEMBL
Genes (964): ABCA8 ABCE1 ABCF1 ACOXL ACP1 ACRV1 ACTL6A ADAMTS8 ADGRF5 ADH1B ADNP AGK AIFM2 AIRIM AKAP13 AKR1B10 AKR1C3 ALKBH4 ALYREF AMZ2 ANAPC11 ANK3 ANLN ANP32E AP3M1 AP4M1 APEX1 APOL6 AQP4 ARFGAP1 ARHGAP11A ARHGAP24 ARHGEF39 ARMC1 ARPC5L ASB6 ASCC1 ASF1B ASPM ATAD2 ATAD5 ATP13A4 ATP1A2 ATP5F1B ATP5F1D ATP5MC1 ATP5MC2 ATP5MC3 ATP5MJ ATP5MK ATP5PD ATP6V1G1 AUNIP AURKA AURKAIP1 AURKB BBLN BIRC5 BLM BOLA1 BOLA3 BOP1 BRCA1 BRCA2 BRIP1 BTD BTF3 BUB1 BUB1B BUB3 BYSL C16orf89 C17orf58 C17orf75 C1QTNF7 C1orf116 C1orf56 C5orf34 C7 C8orf34 C8orf76 CABLES2 CACYBP CAD CAND1 CARM1 CASKIN1 CASP2 CAT CAVIN2 CBFA2T2 CBX1 CBX7 CCDC12 CCDC137 CCDC150 CCDC167 CCDC43 CCDC59 CCDC86 CCHCR1 CCNA2 CCNB1 CCNB2 CCNE1 CCNE2 CCNF CCT2 CCT4 CCT5 CD302 CDC20 CDC25A CDC25C CDC45 CDC6 CDC7 CDCA2 CDCA3 CDCA4 CDCA5 CDCA8 CDK1 CDK2 CDK4 CDK5R1 CDKL2 CDKN3 CDT1 CELF2 CENPA CENPE CENPF CENPH CENPI CENPK CENPL CENPM CENPN CENPO CENPQ CENPU CENPW CENPX CEP112 CEP131 CEP250 CEP55 CFAP221 CGNL1 CHAC2 CHAF1A CHAF1B CHCHD1 CHEK1 CHEK2 CHTF18 CHUK CIP2A CISD1 CKAP2 CKAP2L CKAP5 CKS1B CKS2 CLIC5 CLSPN COA3 COA4 COA6 COBLL1 COIL COL4A4 COPE COPS3 COPS5 COQ4 COQ5 COX4I1 COX6A1 COX7A2L COX7C CPAMD8 CPSF3 CPSF4 CPSF7 CREB3L4 CREBRF CRY2 CSE1L CSNK1G2 CTDSPL CTPS1 CTSH CTSO CTSV CTXND1 CX3CR1 CYB561D2 CYBRD1 CYP4B1 DAZAP1 DBF4 DBF4B DCAF13 DCLRE1A DDB1 DDIAS DDX11 DDX18 DDX21 DDX27 DDX39A DDX50 DDX60 DEK DENR DEPDC1 DEPDC1B DHX37 DIAPH3 DKC1 DLC1 DLGAP5 DNA2 DNAJC9 DNMT1 DNMT3A DNMT3B DNPH1 DOLPP1 DONSON DPM2 DPM3 DPY30 DPYSL2 DSCC1 DSN1 DTL DTYMK DVL3 E2F1 E2F2 E2F3 E2F5 E2F6 E2F7 E2F8 ECD ECHS1 ECRG4 ECT2 EDF1 EEF1D EFCAB14 EFTUD2 EHMT2 EIF1AD EIF3B EIF4A3 EIF4EBP1 ELAVL1 ELOB ELOC EME1 ENOPH1 ENTREP1 EPB41L4A ERAL1 ERCC6L ERH ESCO2 ESPL1 ESRP1 EXO1 EXOSC1 EXOSC4 EZH2 FAAP100 FAAP24 FAM111B FAM114A2 FANCA FANCB FANCD2 FANCI FASTK FAT4 FAU FBXL17 FBXL19 FBXO43 FBXO45 FBXO5 FBXW5 FCER1A FCHO2 FEN1 FGFR2 FIGNL1 FIRRM FLAD1 FNIP2 FOXM1 FPGS FRY FYCO1 GADD45GIP1 GANAB GANC GCLM GEMIN6 GEN1 GFRA1 GFUS GID8 GINS1 GINS2 GINS3 GINS4 GLRX3 GMEB2 GMNN GMPS GNAQ GNL3 GPD1L GPN1 GPN3 GPR19 GPRIN1 GPX2 GSR GSTP1 GTF3C2 GTF3C5 GTSE1 GUK1 H2AX H2AZ1 HASPIN HAUS5 HAUS8 HAX1 HDAC3 HDGFL2 HDHD3 HELLS HGD HIGD2A HINT1 HJURP HLF HMGA1 HMGB2 HMMR HNRNPC HNRNPD HNRNPF HNRNPM HPGDS HROB HSPE1 HTATIP2 IDH1 IFIT2 IFT20 IL6R ILF2 ILF3 INCENP INMT INTS8 IPMK IPO7 IQGAP3 ISG20L2 ITGA8 ITGA9 KANK2 KHSRP KIF11 KIF13A KIF14 KIF15 KIF18A KIF18B KIF20A KIF20B KIF22 KIF23 KIF24 KIF2C KIF4A KIFC1 KNL1 KNTC1 KPNA2 KPNB1 KRI1 KRTCAP3 LAMTOR2 LAPTM4B LIG1 LIN9 LMNB1 LMNB2 LONP1 LRPPRC LRRK2 LSM14B LSM2 LYPLA1 LYSMD1 MAD2L1 MAGI3 MAIP1 MAMDC2 MAN1B1 MAPK10 MARCHF5 MARK2 MASTL MCM10 MCM2 MCM3 MCM4 MCM5 MCM6 MCM7 MCM8 MCMBP ME1 MEA1 MELK MELTF MEN1 METTL23 METTL25B METTL26 METTL2A METTL2B MEX3A MEX3D MGLL MIEN1 MIS18A MKI67 MMS22L MRGBP MRPL10 MRPL11 MRPL13 MRPL15 MRPL21 MRPL24 MRPL27 MRPL41 MRPL42 MRPL43 MRPL45 MRPL58 MRPL9 MRPS15 MRPS16 MRPS2 MRPS21 MRPS23 MRPS33 MRPS35 MRPS7 MRTO4 MS4A2 MSH2 MSH6 MTA2 MTA3 MTBP MTERF1 MTERF3 MTFR1 MTFR2 MTG2 MTPAP MYBL2 MYO19 MYO9A MZT1 MZT2B NAA38 NABP2 NACC1 NASP NAXE NCAPD2 NCAPD3 NCAPG NCAPG2 NCAPH NCOA6 NDC1 NDC80 NDNF NDUFA12 NDUFA2 NDUFA3 NDUFA8 NDUFAF6 NDUFAF8 NDUFB3 NDUFB4 NDUFB9 NDUFS8 NEIL3 NEK2 NELFB NELFCD NELFE NFIX NFYA NIF3L1 NIPAL3 NKX2-1 NLE1 NME1 NOC3L NOL10 NOL11 NONO NOP56 NQO1 NR3C1 NR3C2 NRSN2 NSD2 NSMCE2 NT5C NT5C3B NTAQ1 NTMT1 NUCLEOLIN NUDCD1 NUDT1 NUDT8 NUF2 NUP107 NUP155 NUP205 NUP210 NUP37 NUP62 NUP85 OIP5 OLA1 ORC1 ORC6 OSBPL2 OTC PAICS PAK1IP1 PARD3B PARG PARP14 PARPBP PATL1 PAXIP1 PBK PCBD1 PCGF6 PCLAF PCNA PDCD10 PDRG1 PDZD11 PDZD2 PEX1 PFDN4 PFN2 PGD PHACTR1 PHB1 PHF19 PHPT1 PIAS4 PIF1 PIGM PIK3R1 PIMREG PIR PJA2 PKMYT1 PLK1 PLK4 PLLP PMPCA PNO1 PNPT1 POC1A POLA2 POLD1 POLDIP2 POLE POLE2 POLK POLQ POLR1G POLR2G POLR2J POP1 POP7 PPA1 PPAT PPIL1 PPM1G PPME1 PPP1CC PPP1R8 PRC1 PRCC PRDX1 PRDX3 PRELID3B PRG4 PRIM1 PRIM2 PRKAG1 PRKDC PRKRIP1 PRMT3 PRPF19 PRR11 PRR36 PRRC2A PRUNE1 PSMA4 PSMB3 PSMB4 PSMB5 PSMB7 PSMC3IP PSMD11 PSMD14 PSMD3 PSRC1 PTBP1 PTGES2 PTGES3 PTPA PTPN13 PTRH2 PTRHD1 PTTG1 PUS7 PWP1 PYGO2 PYM1 R3HDM1 RAB25 RABL6 RACGAP1 RAD51 RAD51AP1 RAD51C RAD54B RAD54L RAN RANBP1 RANGAP1 RASGRF1 RBBP4 RBIS RBL1 RBM22 RBM28 RBMS3 RCC2 RDM1 RECQL4 REPIN1 REPS2 RFC2 RFC4 RFC5 RFWD3 RHEB RHEX RIOK1 RLIG1 RMI2 RNF181 ROBO2 ROMO1 ROS1 RPL10A RPL12 RPL14 RPL18 RPL19 RPL24 RPL27 RPL27A RPL28 RPL29 RPL31 RPL35 RPL36 RPL37A RPL38 RPL7A RPL8 RPLP1 RPLP2 RPP25L RPS14 RPS16 RPS18 RPS19 RPS20 RPS24 RPS7 RPS9 RRM1 RRM2 RRP1B RSPO2 RUMY1 RUMY2 RUMY3 RUMY4 RXYLT1 SACK1D SAMD1 SAMD9 SAMD9L SAPCD2 SASS6 SCN4B SCN7A SCTR SDF2 SDHAF2 SDHAF3 SEC61B SELENBP1 SELENOI SERF2 SF3A3 SF3B2 SF3B6 SFXN4 SGMS2 SGO1 SGO2 SH3D19 SH3GL1 SHCBP1 SHROOM4 SINHCAF SKA1 SKA3 SKP1 SKP2 SLBP SLC15A2 SLC25A39 SLC34A2 SLC35B1 SLC5A6 SMARCA2 SMC2 SMG5 SMG7 SMIM22 SMNDC1 SMPD4 SNAPIN SNF8 SNRNP25 SNRNP40 SNRPA SNRPC SNRPD2 SNRPE SNRPG SNX25 SNX30 SOX12 SOX4 SPAG5 SPC24 SPC25 SPDEF SPDL1 SPINDOC SRPK1 SRRT SS18L1 SSBP1 SSNA1 SSR2 SSRP1 STAU2 STIL STIP1 SUMO1 SUMO2 SUPT16H SURF1 SURF2 SUSD2 SUV39H1 SUV39H2 SWI5 TACC3 TACO1 TAF4 TAF7 TALDO1 TATDN1 TBC1D31 TCF19 TCF3 TCOF1 TEDC2 TEF TEFM TFAM TGFBR2 THOP1 TICRR TIMELESS TIMM10 TIMM13 TIMM17B TIMM8B TK1 TLR5 TMCO1 TMEM106C TMEM132A TMEM132C TMEM134 TMEM141 TMEM14B TMEM203 TMEM223 TMEM250 TMEM258 TMEM9 TMPO TMPRSS2 TMUB1 TNS1 TNXB TOMM40 TOMM70 TONSL TOP2A TOPBP1 TPD52 TPX2 TRAF2 TRAIP TRANK1 TRIAP1 TRIP13 TROAP TRUB1 TRUB2 TSG101 TSKU TTC1 TTF2 TTI1 TTK TUBB TUBG1 TWNK TXN TXNRD1 TYMS TYSND1 U2AF2 UBA2 UBAP2L UBE2C UBE2D1 UBE2N UBE2O UBE2S UBE2T UBE2W UBL3 UGDH UHRF1 UNG UQCC2 UQCRC1 UQCRQ URB2 URM1 USP21 USP39 USP54 UTP18 UTP6 VARS1 VEGFD VEPH1 VIPR1 VIRMA VMA12 VPS13D VPS25 VPS26A VPS72 VRK1 WDHD1 WDR43 WDR5 WDR62 WDR74 WDR75 WDR76 XPO5 XRCC2 YEATS4 YTHDF1 YWHAQ ZBED8L ZBTB12 ZBTB4 ZBTB9 ZC3H15 ZDHHC12 ZDHHC16 ZFAND1 ZFP69B ZGRF1 ZMAT2 ZMYM4 ZMYND19 ZNF212 ZNF239 ZNF282 ZNF3 ZNF367 ZNF398 ZNF48 ZNF485 ZNF512B ZNF524 ZNF623 ZNF7 ZNF768 ZNF775 ZNF783 ZNF786 ZNFX1 ZNHIT3 ZSCAN16 ZSCAN21 ZWILCH ZWINT
